Source: Rummagene, which extracts columns of genes from supplementary tables. Genes are given as human symbols even where the study used another organism, and not in the table's order.

Genes (84): NEBL CDH2 TNNT2 JPH2 NKX2-5 CALM2 PTPN11 RPS6KB1 ABCC9 LDB3 TCAP ILK GATAD1 ALPK3 FLNC PRDM16 KCNE2 TTR SGCD CTNNA3 TRIM63 SCN5A PDLIM3 CALM3 RIT1 VCL KCNE1 DSG2 KLHL24 CALM1 ACTC1 CSRP3 KLF10 PLN TMPO OBSCN KCNQ1 MYH7 RYR2 FHL1 FHOD3 TNNI3K MYPN TRDN CACNA1C RBM20 TMEM43 DSP TPM1 BAG3 TTN PRKAG2 MYBPC3 TNNI3 EYA4 LMNA CTF1 CAV3 ANKRD1 KCNJ2 TGFB3 RAF1 TJP1 MYH6 PSEN2 TBX20 ACTN2 PLEKHM2 GLA TNNC1 LAMA4 KCNH2 DSC2 LAMP2 NEXN DTNA SLC4A3 CASQ2 JUP TECRL MYL2 PKP2 MYL3 DES
Column: HUMU-2026-4229370-s001.docx-1-Gene

Paper: PMC13542574
